Paper: PMC11937308
Source: Rummagene, which extracts columns of genes from supplementary tables. Genes are given as human symbols even where the study used another organism, and not in the table's order.

Column: 41598_2025_Article_95304.nxml-Table_1-Target
Genes (5): PARP1 SCARB1 BAZ2A YWHAG VEGFA

Column: 41598_2025_95304_MOESM1_ESM.xlsx-All-Unnamed_2
Genes (212): YWHAG AURKA CBR1 HSD11B2 PIK3CG ODC1 VDR CA1 CES2 ST3GAL3 AKR1A1 DAPK1 SIRT2 ALOX15 PTGER3 HSD17B2 VCP CXCR1 CA12 PYGL MET MAOA CA5B DYRK1A FFAR1 ABCG2 NPC1L1 TAS2R31 PLA2G10 PLA2G2A AKR1C3 GRK6 TBXAS1 CHRNA7 AHR MPG FLT4 CYP17A1 SREBF2 CYP2C19 CYP19A1 SLC6A2 NR1H3 PTGER2 NQO2 TNKS2 FLT3 PPARD AKR1C4 HNF4A MMP2 FUT4 FDFT1 MMP3 KCNH2 CA13 DRD4 MAPT ESR1 PTPN1 PDGFRA PLK1 ESRRA TYR XDH PIK3R1 CYP1B1 CA5A CHRM2 HSD17B14 ABCB1 ERN1 TTR BCL2 SLC6A4 TOP1 CDC25A GLO1 NR1I3 PTK2 DYRK1B CA4 PPARG PLA2G1B FLT1 KDR NOX4 SERPINA6 HSD11B1 SLC22A12 SHBG ACHE CA6 CYP2C9 NUAK1 AVPR2 CSNK2A2 MPO PGF AURKB BACE1 ALOX12 PTGS2 CA9 CTSB NEK6 CSNK2A1 UGT2B7 ARG1 RORC ADORA2A GRM5 SHH G6PD KDM4E PIM1 ABCC1 MTOR CA2 POLB MMP9 AXL KLK1 HIF1A PLA2G5 ADORA3 PIK3CA PFKFB3 SNCA PTPRS BCL2L1 AURKC CDK4 ELANE CYP3A4 HMGCR NR3C1 LCK MMP12 AMY1A GCGR IGFBP3 AKR1C2 CA7 ADORA1 SERPINE1 MMP13 ESRRB ALK HDAC2 SQLE PLG PKN1 CES1 TUBB1 SYK NOS2 PTGS1 PTPN6 NEK2 F2 AKR1B1 POLA1 F3 ESR2 PTGER1 SRC TERT AKT1 CA14 WEE1 CYP51A1 IGF1R CDK2 ERBB2 CDC25B GPR35 FUT7 FGFR1 GLRA1 EGFR PARP1 SLC5A2 ALOX5 AKR1B10 EDNRA HSD17B1 CAMK2B NR1H2 MAOB CFTR KLK2 INSR BCHE KIT VEGFA APP AR PIK3CB TNKS CLK1 CA3 DHCR7 RXRA RORA CDK1 AKR1C1 SIRT1 DRD2 GSK3B CD38 CDK6

Column: 41598_2025_95304_MOESM1_ESM.xlsx-2R_-5_7-dihydroxy-2-_4-hydroxy-Unnamed_1; 41598_2025_95304_MOESM1_ESM.xlsx-naringenin-Unnamed_1
Genes (94): AKR1B1 BCHE CYP2C9 F3 MMP12 AURKA CHRNA7 HSD17B1 PGF CBR1 CA5B TAS2R31 BCL2 PTGER3 ESR2 CA2 CA1 NOX4 SNCA ESRRA ADORA1 CA6 ESRRB YWHAG BACE1 DYRK1A GRM5 CA9 ESR1 PIK3CB VEGFA HSD17B14 LCK IGF1R POLB CA5A SHBG CYP19A1 ADORA3 AKR1C3 CES1 SIRT2 MMP9 CYP3A4 MMP3 CLK1 VCP CES2 FGFR1 EDNRA CYP1B1 PLA2G5 HNF4A PTGS1 SYK CA4 PPARG WEE1 IGFBP3 CTSB ABCC1 GSK3B MET SRC ALOX12 RXRA KLK1 MMP13 PTGER1 ERN1 CDK4 CA12 NQO2 KLK2 PTGER2 HSD17B2 BCL2L1 MAOB MMP2 PIK3CA PLA2G2A KDR CA13 CA7 INSR PLA2G1B CA3 PLA2G10 SERPINE1 APP SLC5A2 ABCG2 DYRK1B KIT

Column: 41598_2025_95304_MOESM1_ESM.xlsx-Aureusidin-Unnamed_1
Genes (42): AURKC FLT1 HSD17B2 EGFR CA4 MAOA INSR AURKA KDR ACHE CA2 PIK3CA ALOX5 CDK4 FLT4 AURKB PARP1 MTOR TUBB1 NOX4 PIK3CG SHBG HDAC2 KIT HSD17B1 F2 CYP1B1 SIRT1 GSK3B IGFBP3 SNCA AKR1B1 CBR1 MAOB YWHAG PPARG ERBB2 APP CDK1 ELANE ABCC1 PDGFRA

Column: 41598_2025_95304_MOESM1_ESM.xlsx-beta-sitosterol-Unnamed_1
Genes (44): RORC CHRM2 NR3C1 BCHE PPARD NR1H3 DRD2 CES2 PTPN1 SHBG CDC25A VDR CDC25B NR1H2 CYP17A1 RORA SHH GLRA1 AR PTPN6 CYP51A1 UGT2B7 NPC1L1 PTGER2 HMGCR SLC6A4 CYP2C19 NR1I3 PTGER1 FDFT1 ESR1 G6PD SLC6A2 DHCR7 SREBF2 HSD11B2 POLB SERPINA6 ACHE ESR2 CYP19A1 SQLE NOS2 HSD11B1

Column: 41598_2025_95304_MOESM1_ESM.xlsx-digallate-Unnamed_1
Genes (18): MAOB POLB CA1 CSNK2A2 CA9 MAOA CA5A FUT7 CA12 CA7 CA2 SERPINE1 CA3 CA14 CA6 POLA1 CSNK2A1 TUBB1

Column: 41598_2025_95304_MOESM1_ESM.xlsx-eriodictyol-Unnamed_1
Genes (78): CYP19A1 LCK HSD17B1 NOX4 KCNH2 HIF1A APP BCL2 PLA2G5 TAS2R31 ADORA3 IGFBP3 ACHE IGF1R MAOB PLA2G2A CA7 CES1 CA13 CLK1 CHRNA7 PPARG ESR2 ABCB1 GRM5 CA12 TERT ST3GAL3 SYK AKR1C3 NQO2 ODC1 AKR1B1 KLK1 INSR MMP9 SNCA MET CA4 CES2 CA1 CA5B CBR1 FUT7 CYP1B1 FGFR1 POLB CTSB ADORA1 RXRA SHBG CA5A PLA2G1B DYRK1B BACE1 AKT1 ABCC1 FFAR1 CA3 CA2 FUT4 TOP1 PLA2G10 MMP2 SRC ESR1 EDNRA CA6 KDR CA9 ABCG2 DYRK1A MAPT MMP13 KIT KLK2 PTGS1 MMP12

Column: 41598_2025_95304_MOESM1_ESM.xlsx-kaempferol-Unnamed_1
Genes (98): AHR MET CA3 ESRRA ABCG2 MPO MPG PIM1 PLK1 NUAK1 DAPK1 ALOX12 AXL SLC22A12 ESR1 MMP13 MAOA PTGS2 IGF1R FLT3 KDR ARG1 PTPRS CA1 SYK PARP1 ALOX5 XDH CA13 TOP1 ADORA2A NEK2 CA4 CDK6 CYP1B1 F2 GPR35 TYR GLO1 GRK6 BACE1 AKR1C3 CA7 AKR1A1 TNKS2 CSNK2A1 MMP2 CA6 ABCB1 CDK1 PKN1 AKR1B10 TERT TTR ESR2 CA2 AKR1B1 PYGL MAPT MMP12 ABCC1 TNKS DRD4 AKR1C1 EGFR CA5A PLA2G1B HSD17B1 ALOX15 CFTR AKR1C4 AKT1 CD38 MMP9 CAMK2B SRC ALK PTK2 CYP19A1 NEK6 MMP3 CA9 CXCR1 AKR1C2 PIK3R1 CDK2 AMY1A AVPR2 ACHE AURKB ADORA1 CA14 NOX4 GSK3B CA12 APP PFKFB3 HSD17B2

Column: 41598_2025_95304_MOESM1_ESM.xlsx-luteolin-Unnamed_1
Genes (98): CDK6 ALOX15 TERT MMP3 TNKS2 MET GRK6 ESRRA PTPRS NEK6 HSD17B2 ALK SRC HSD17B1 MMP13 AURKB NEK2 ADORA2A PLG MMP12 KDR ESR2 GSK3B AR GLO1 AKR1B10 SYK CA4 CA6 CA3 PFKFB3 NUAK1 AKR1B1 PIM1 CA7 PYGL CA5A CD38 F2 MPO ACHE AKT1 BACE1 CA13 TTR XDH CXCR1 PTK2 CA12 CA1 MAOA PTGS2 MMP2 AKR1C1 IGF1R CAMK2B PKN1 TYR ABCC1 AKR1A1 CSNK2A1 PLA2G1B CA2 DAPK1 FLT3 ESR1 ALOX12 CA14 AKR1C2 ALOX5 ABCG2 CYP1B1 TNKS CFTR AKR1C4 PIK3R1 ADORA1 KDM4E EGFR PARP1 GPR35 AVPR2 AHR NOX4 CDK1 CA9 AKR1C3 CYP19A1 MMP9 DRD4 PLK1 AXL APP ABCB1 ARG1 TOP1 AMY1A CDK2

Column: 41598_2025_95304_MOESM1_ESM.xlsx-Stigmasterol-Unnamed_1
Genes (41): PPARD GCGR NPC1L1 SQLE CES2 DHCR7 RORC SERPINA6 NR1I3 VDR SLC6A4 HMGCR SLC6A2 AR HSD11B2 BCHE TBXAS1 GLRA1 ACHE CYP17A1 PTGER2 RORA HSD11B1 SREBF2 CDC25A NOS2 NR1H2 ESR2 POLB PTPN1 SHBG CYP2C19 NR3C1 PTGER1 ESR1 CYP19A1 CHRM2 NR1H3 PTPN6 CYP51A1 G6PD

Column: 41598_2025_95304_MOESM2_ESM.xlsx-Sheet1-Unnamed_2
Genes (370): RXRG CYP1A2 MAPK1 CES2 TGM1 SLC29A1 HSD11B2 NOX4 ALOX12 RARG ADORA3 IGF1R ESR1 GLRA1 HTR1F IMPDH2 MMP1 PDE1C GCK KCNK3 HTR2B SERPINA6 FLT3 DPP7 CHRM3 SMO CA1 MTNR1B MAPT CYP24A1 NR3C2 NEK6 IKBKB APEX1 NMUR2 ALOX15 AOC3 RPS6KA3 F2RL3 AKR1C4 CHRM1 MGAM ALK RBP4 UGT2B7 CA13 AKR1A1 SLC6A3 PTPRF RARA TNF SCARB1 PRKCD DHCR7 EPHX2 PLG GSK3B KDM1A HRAS SLC6A9 PRMT8 PRKCQ RARB ESRRB FLT1 PRKCB CA5A ITK SIGMAR1 SLC10A2 SQLE TYR ELANE MAPK14 MIF ADORA1 NR1I3 PIK3CA TACR1 PDE6D ESRRA PTGER2 JAK1 CASR CAMK2B DRD2 FFAR1 CA9 UTS2R DPP9 MTNR1A ATP12A PARP1 CA4 KIF11 CA12 SLC5A4 ABCB1 ABL1 KDM4E IGFBP4 PPARD MMP2 ACHE HSP90AB1 EPHA2 PON1 NUAK1 TBXA2R SLC6A4 ARG1 CCKBR XDH OPRD1 TNKS CA14 JAK2 ASAH1 MCL1 CYP2C19 AVPR2 MMP8 PGR CDK6 ADRA2C AHR BACE1 EGFR CYP26B1 ALOX5 PRKDC MMP9 LGALS3 SLC6A2 BCHE NLRP3 TLR9 CBR1 SCD PDE11A NPY2R IDO1 CHRNA7 ALDH2 SREBF2 IGFBP3 DAPK1 IRAK4 C5AR1 CNR1 HTR1D CD81 GSK3A FABP3 GCGR CDC25B RORC HTR2C PIM2 GRM2 NR3C1 PDE10A CETP NPY1R MET KIT SRC PDE5A MMP13 AKR1C1 MAPK3 PTPN1 MTAP CA5B NR1H3 CDC25A MPG PTGES NQO2 ACP1 F2R STS TOP1 BAZ2B CDK1 SOAT1 BCL2L1 ADRA2A CYP1B1 PREP PPARG PDE4D AKR1C3 IGFBP1 NOS2 AVPR1A PLAU CTSK CHRM4 ALOX5AP AKR1B1 PRKCE NPY5R EPHX1 TTR ECE1 F10 ADORA2A IDH1 AXL PIK3R1 FABP1 PARP2 LGALS9 AURKB HSD17B1 BAZ2A FABP5 BRD3 ILK PDE9A MDM2 DRD3 PIK3CG PTGS2 DPP8 PDGFRB VDR YES1 PRMT1 MGAT2 PNP ADRA2B SHH NEK2 POLB AKR1B10 PYGL PTGIR IL2 OPRM1 MME BTK HSP90B1 CHRM5 MAP2K1 PABPC1 GRM1 NOS3 TGM2 MAOA HSD17B2 IGFBP2 AR PTPN6 ACACB TOP2A PYGM PFKFB3 FAP KCNH2 PRMT6 RPS6KB1 NR1H2 ADRB2 HRH4 MMP3 ACACA CDC7 ABCC1 APP PNMT AKT1 ADORA2B CSNK2A1 PIM1 GRIN2B PTGS1 BRD4 SOAT2 SNCA SLC22A12 CA7 FDFT1 AKR1C2 INSR LIMK2 PKN1 PTPN11 CYP17A1 G6PD ADRA1A MYLK HSD11B1 CA2 DRD4 KDR FABP4 ESR2 MCHR1 SLC6A15 TNKS2 CHIA HRH3 CYP19A1 IGFBP5 CCR1 CA6 TERT ABCG2 MAPK11 RORA CHRM2 MAPK9 SHBG SLC5A2 HTR6 TRPV3 HSP90AA1 IGFBP6 PRKCA PDE7A OPRK1 PRKCG MAP3K9 F2 MPO P2RX7 BRD2 GRM5 PTAFR PTPRS PIM3 MMP12 EGLN1 RXRA MMP7 CYP26A1 SLC5A1 GLO1 CYP51A1 PLK1 QPCT SYK CDK9 ROCK2 CNR2 PLA2G1B MAP3K5 ADRA1D PTK2 CD38 HMGCR PTPN2 MAOB GPR35 NPC1L1 TSPO FAAH CXCR1 PTGER1 OXTR PPARA METAP2 CDK2 CA3 AURKA NAAA TBXAS1 HTR2A

Column: 41598_2025_95304_MOESM3_ESM.xlsx-differential_symptoms-Unnamed_1
Genes (9): WEE1 YWHAG ST3GAL3 BAZ2A ADRA2A VEGFA SCARB1 ECE1 CTSK
